Paper: PMC8484263
Gene lists read by software from the paper's tables and supplementary files (Rummagene). Names were converted to human gene symbols, whatever the organism studied; row order is not kept.

Column: 41598_2021_Article_98998.nxml--Name_of_marker
Caption: In addition, a new validation cohort was established by merging the GSE5046, GSE57338, and GSE7670**1**  The effectiveness indicated by the area under curve of ROC operator curve of bio-markers involved in the risk prediction modelSMOC2FREM1HBA1SLCO4A1PHLDA1MNS1IL1RL1IFI44LFCN3CYP4B1COL14A1C6VCAM1Effectiveness of risk prediction model
Genes (13): C6, COL14A1, CYP4B1, FCN3, FREM1, HBA1, IFI44L, IL33R, MNS1, PHLDA1, SLCO4A1, SMOC2, VCAM1

Column: 41598_2021_98998_MOESM4_ESM.docx-0-Unnamed_0
Caption: (10 upregulated and 31 downregulated, Fig. 1c,d). All the DEGs were shown in Table **S1**  Supplementary Information 4
Genes (22): CCL2, CD14, CXCL10, DDX3Y, EIF1AY, FGF18, GBP4, ICAM1, IDO1, IFI30, KDM5D, NEB, NPPB, PDK4, RPS4Y1, SELE, SERPINA3, TIMP4, TNFRSF12A, USP9Y, UTY, VCAM1
